Paper: PMC10665597
Source: Rummagene, which extracts columns of genes from supplementary tables. Genes are given as human symbols even where the study used another organism, and not in the table's order.

Column: main.nxml--Gene_ID; main.nxml--Gene_symbol
Caption: made to evaluate the diagnostic value of the identified key genes. Tables 1 and **2**  ROC analysis of identified key genesPatients’ dataCCL2CCR7CXCL1CXCL8PTGS2SELL
Genes (6): CCL2, CCR7, CXCL1, CXCL8, PTGS2, SELL

Column: mmc1.docx-1-Up_regulated
Caption: Supplementary material
Genes (10): ATP2B1, BAIAP2, CEMIP2, CPXM1, DUSP4, F3, IL6R, LAMA4, NRAS, TUSC3

Column: mmc1.docx-1-Downregulated
Caption: Supplementary material
Genes (10): ARHGEF17, DUSP26, HOXA3, IL13RA2, ITGA10, LGR6, NUPR2, PNMA8C, SOST, STAC2
